Source: Rummagene, which extracts columns of genes from supplementary tables. Genes are given as human symbols even where the study used another organism, and not in the table's order.

Genes (14): GAPDH, TRPC1, TRPC3, TRPC4, TRPC5, TRPC6, TRPC7, TRPM2, TRPM4, TRPM5, TRPV1, TRPV2, TRPV3, TRPV4
Column: jcm-09-02643.nxml--Gene
Caption: **Table 3**  Correlation coefficients and significance of differences between each transient receptor potential (TRP) channel expression and laboratory parameters in patients with ulcerative colitis (UC) or Crohn’s disease (CD)CRPTRPV1TRPV2TRPV3TRPV4TRPM2TRPM4TRPM5TRPC1TRPC3TRPC6

Genes (11): CRP, TRPC1, TRPC3, TRPC6, TRPM2, TRPM4, TRPM5, TRPV1, TRPV2, TRPV3, TRPV4
Column: jcm-09-02643.nxml--Unnamed_0

Paper: PMC7547374
